Gene lists read by software from the paper's tables and supplementary files (Rummagene). Names were converted to human gene symbols, whatever the organism studied; row order is not kept.

Genes (1642): AAMDC, ABCC1, ABCC12, ABCC3, ABCC4, ABHD12, ABHD2, ABHD4, ABHD5, ABI3BP, ABL2, ABLIM1, ABR, ABTB2, ACAA2, ACHE, ACKR3, ACP7, ACSM6, ACTBL2, ACTN1, ACTN2, ACTN4, ACTR1A, ACVR2A, ADAM10, ADAM12, ADAMTS14, ADAMTS15, ADAMTS18, ADAMTS3, ADAMTS6, ADAMTS8, ADAMTSL1, ADAMTSL3, ADAMTSL4, ADCY2, ADCYAP1, ADGRG6, ADORA2A, ADRA1B, ADRA1D, ADRB2, ADTRP, AFAP1, AFF2, AGAP1, AGBL4, AGK, AGPAT4, AGTPBP1, AHNAK, AHR, AJUBA, AKAP12, AKAP13, AKAP5, AKIP1, AKT3, ALCAM, ALDH3B1, ALDH8A1, ALG10B, ALOX5AP, ALPK2, AMIGO2, AMOTL1, AMOTL2, ANAPC1, ANGPT2, ANK1, ANK3, ANKFY1, ANKRD1, ANKRD10, ANKRD13A, ANKRD28, ANKRD30BL, ANKRD33B, ANKRD46, ANKRD55, ANO10, ANO2, ANO4, ANXA2, ANXA3, ANXA5, ANXA8, AOPEP, AP3M2, AP3S2, AP4S1, APCS, APEH, APH1B, APLN, ARB2A, ARF3, ARFGAP3, ARHGAP12, ARHGAP17, ARHGAP23, ARHGAP24, ARHGAP29, ARHGAP31, ARHGEF26, ARHGEF28, ARHGEF3, ARID1A, ARID1B, ARID3A, ARID3B, ARID5B, ARK2N, ARL4A, ARL4C, ARMC3, ARNT2, ARPC5, ARSI, ARTN, ASAP1, ASAP2, ASB1, ASB5, ASMT, ATF1, ATF3, ATL2, ATOH8, ATOX1, ATP10D, ATP11A, ATP1A2, ATP23, ATP2B4, ATP5MC1, ATP8B1, ATP9B, ATXN1, ATXN10, ATXN7L1, AUTS2, AXL, AZIN1, AZIN2, B3GNT7, B4GALT1, BAG3, BAHCC1, BAIAP2, BAK1, BANP, BATF3, BBS10, BCAP29, BCAR3, BCAS1, BCAT1, BCKDHB, BCL10, BCL2L1, BCL2L14, BCL9L, BCR, BEST2, BET1, BICRA, BIRC2, BIRC3, BLK, BMAL1, BMAL2, BMP1, BMP2, BMP7, BMPR1B, BNC1, BNC2, BRINP1, BSDC1, BST1, BTBD10, BTBD9, BTC, BUB1B, BUB3, BYSL, C11orf91, C12orf75, C12orf76, C19orf33, C19orf47, C1D, C1orf116, C1orf94, C22orf23, C2CD3, C3orf52, C4orf51, C8orf58, C8orf89, CA11, CABLES1, CACHD1, CACNG4, CADM1, CADM4, CALM2, CALML3, CAMK1D, CAMK2D, CAMK2G, CAMTA1, CAPN12, CAPN13, CAPN2, CARD10, CARTPT, CASQ1, CASQ2, CAV1, CAV2, CAVIN1, CAVIN2, CAVIN4, CBLB, CBLC, CBR4, CBX5, CBX7, CC2D2A, CCBE1, CCDC12, CCDC200, CCDC34, CCDC7, CCDC71L, CCDC80, CCDC81, CCDC85C, CCDC97, CCDC9B, CCN1, CCN2, CCN5, CCND1, CCNK, CCNY, CCR3, CCSER2, CD28, CD2AP, CD36, CD44, CD59, CD70, CD9, CDA, CDC27, CDC42EP3, CDC50A, CDC6, CDCP1, CDH1, CDH13, CDH17, CDH2, CDH20, CDH4, CDH5, CDIN1, CDK15, CDK6, CDKN3, CDV3, CEMIP2, CENPC, CEP112, CEP295NL, CEP57, CEP63, CEP68, CFAP20DC, CFAP95, CGN, CHCHD3, CHCHD6, CHD6, CHD8, CHN1, CHRNA1, CHRNB3, CHST11, CHST3, CIITA, CIMIP1, CIRBP, CITED2, CLCF1, CLCN3, CLDN1, CLDN23, CLEC3B, CLIC5, CLIP2, CLSTN1, CLXN, CMIP, CNKSR3, CNN3, COBL, COG3, COL11A1, COL18A1, COL4A2, COL5A3, COL6A3, COL9A1, COLGALT2, COMTD1, COPB1, COPS8, COQ2, CORO1C, COTL1, COX11, COX7A1, CPA1, CPA4, CPA5, CPED1, CPM, CPNE7, CPOX, CPVL, CRADD, CREB1, CREB5, CREBBP, CRH, CRHBP, CRIM1, CRIPT, CRISPLD2, CRNN, CRPPA, CRYBG2, CRYZL1, CSF2, CSMD2, CSNK1G3, CSRNP1, CTAG1B, CTAGE1, CTDP1, CTDSPL2, CTIF, CTLA4, CTSL, CTSO, CTTNBP2NL, CUBN, CUEDC1, CUL4B, CWH43, CXCL1, CXCL13, CXCL6, CXCL8, CYP24A1, CYP2B6, CYREN, CYSLTR2, CYTH2, CYTH3, DAAM1, DAB1, DACH1, DACT1, DAG1, DAGLA, DAGLB, DAP, DAPK3, DCAF5, DCAF8, DCBLD1, DCBLD2, DCLK3, DCP2, DCT, DCTD, DCUN1D4, DDAH1, DDX47, DDX5, DEK, DENND2A, DENND2B, DENND3, DENND5B, DGKD, DHX15, DHX8, DIAPH3, DIO2, DIRAS3, DKK1, DKK3, DLG1, DLG5, DLX2, DMXL1, DNAH5, DNAH7, DNAJB12, DNAJB6, DNAJC1, DNM3, DOCK2, DOCK5, DOT1L, DPF1, DPF3, DPH6, DPH7, DPYSL2, DRC9, DRD2, DST, DTWD1, DTX2, DUSP1, DUSP14, DUSP5, DYNC1H1, DYNLT4, EBNA1BP2, ECT2, EDIL3, EDN1, EDN2, EED, EEF2K, EFCAB11, EFCAB13, EFHC1, EFNA5, EGFR, EGLN3, EGR3, EHD4, EIF2AK1, ELAPOR1, ELAVL1, ELF3, ELFN2, ELL, ELN, EMB, EML1, EMP1, EN1, ENAH, ENC1, ENTPD4, ENTPD7, EPAS1, EPB41L5, EPCAM, EPDR1, EPG5, EPHA2, EPHA3, EPHA5, EPN2, EPS15L1, ERBIN, ERCC1, ERGIC1, ERI3, ETAA1, ETS1, ETV1, EVI2A, EXOC3L4, EXOC6, EXT1, F2R, F2RL1, F3, FABP6, FAHD2A, FAM120B, FAM13C, FAM180A, FAM184B, FAM20C, FAM3C, FAM50B, FAM86B1, FANK1, FASLG, FAT1, FAT3, FAT4, FBLN1, FBXO32, FBXW7, FEM1C, FERD3L, FEZ2, FGD2, FGF1, FGF13, FGF14, FGF2, FGFR3, FGGY, FHAD1, FHDC1, FHIP2A, FHL1, FHL2, FHOD3, FIBCD1, FIGN, FILIP1, FJX1, FLG, FLNA, FLNB, FLRT1, FMN1, FNIP2, FOLR3, FOSB, FOSL1, FOSL2, FOXC1, FOXD4L5, FOXE1, FOXI1, FOXL1, FOXN2, FOXN3, FRG1, FRMD3, FRMD4A, FRMD5, FRMD6, FRYL, FSCN1, FSHR, FST, FSTL5, FTO, FTSJ1, FUT8, FZD2, GAB2, GABRG3, GADD45A, GADD45B, GADL1, GALNT10, GALNT15, GALNT17, GALNT2, GALNT5, GALNT6, GALNT7, GAP43, GARIN1B, GATA3, GBA3, GCNT1, GDNF, GGH, GIPC1, GIT2, GJB4, GLIPR2, GLIS3, GLOD5, GLRA1, GLRB, GLS, GLYAT, GNA12, GNA14, GNAI1, GNG12, GOLGA4, GOLIM4, GOPC, GPAT3, GPD2, GPN1, GPR37L1, GPR39, GPR45, GPR87, GRB14, GREB1L, GREM1, GRHL3, GRIA1, GRIK2, GRIP1, GRIP2, GRK3, GRPR, GSDMC, GSE1, GSG1, GSK3A, GSS, GTF3C4, H1-2, H2AC4, HAO1, HAS2, HCAR2, HCN2, HDAC2, HDAC9, HDGF, HECTD1, HECW2, HEG1, HERC3, HEXB, HEXIM2, HHAT, HIPK2, HIVEP2, HIVEP3, HLA-DRB5, HMCN1, HMGA2, HNMT, HNRNPL, HOATZ, HORMAD2, HOXB1, HS1BP3, HS3ST2, HS3ST3A1, HSBP1, HSF2BP, HSPG2, HTR1D, HTR2A, HYI, IBTK, ICE1, IFFO2, IFIT1B, IFIT3, IFNG, IGF1R, IGFBP1, IGFBP3, IGFBP4, IGFL4, IGSF23, IGSF3, IKBKB, IL12A, IL18, IL21, IL6R, ILDR2, INPP4B, INPP5A, INSIG1, INSIG2, IQCH, IQCJ-SCHIP1, IQGAP2, IRF1, IRS2, IRX1, IRX3, ISCA2, ITGA3, ITGB1, ITGB2, ITGB3, ITGB5, ITGB6, ITGB8, ITGBL1, ITPKB, ITSN1, IWS1, JADE1, JAK1, JARID2, JCAD, JPH2, KATNAL1, KAZN, KCMF1, KCNA4, KCNE4, KCNH1, KCNIP1, KCNIP3, KCNJ16, KCNMA1, KCNQ5, KCNU1, KCTD1, KCTD4, KDM4C, KHDRBS2, KIAA1549L, KIAA1755, KIF13A, KIF13B, KIF25, KLF12, KLF2, KLF5, KLF6, KLF7, KLHL38, KLHL5, KMT2C, KMT5C, KRABD4, KRT18, KRT7, KRT78, KRT8, KRT80, KRT86, KSR1, LACTB, LAMA3, LAMA5, LAMB1, LAMB2, LAMP1, LAPTM4A, LARP1B, LASP1NB, LATS2, LAYN, LDLR, LDLRAD3, LEMD2, LEPR, LGALSL, LHCGR, LHFPL1, LHFPL2, LHFPL6, LHX8, LIF, LIMA1, LIMCH1, LIMD1, LIMS1, LIPA, LIPC, LLPH, LMNA, LMNTD1, LMO7, LMOD2, LMTK3, LOC124900467, LOC728392, LOXL4, LPCAT2, LPP, LRATD2, LRBA, LRIG2, LRMDA, LRRC17, LRRC4C, LRRC8D, LRRFIP2, LRSAM1, LRTM1, LSM3, LSM6, LTBP2, LUM, LURAP1L, LY6K, LYPD6, LYPD6B, LYPLAL1, LYRM1, LYSMD1, LYST, LYZL1, MACC1, MACF1, MAD1L1, MAD2L1, MAEA, MAFK, MAGEB17, MAGEB2, MALT1, MAMDC2, MAP2, MAP2K6, MAP3K1, MAP3K14, MAP3K7, MAP3K9, MAP4K4, MAP4K5, MAPK8, MAPK9, MAPKAP1, MARCHF10, MARCHF3, MARCHF4, MARCKS, MAST2, MATCAP2, MATN2, MB, MB21D2, MBL2, MBNL2, MBOAT7, MBP, MBTPS2, MCAM, MCHR2, MCUR1, ME3, MED15, MED30, MEF2C, MEGF10, MEMO1, MESD, MESP2, METTL15, METTL27, MFHAS1, MFSD2B, MGLL, MICAL2, MICAL3, MICALL1, MIDEAS, MIMS1, MINDY4, MISP, MKLN1, MLH1, MLPH, MMADHC, MMP20, MN1, MOCS3, MOGAT1, MOK, MOSMO, MPRIP, MROH5, MRPL33, MRPL36, MRPS22, MRPS23, MRPS25, MRPS27, MRTFA, MSI2, MSL2, MSRB3, MT1A, MTBP, MTCL1, MTHFD1L, MTHFD2L, MTMR1, MTMR2, MTRR, MTSS2, MTURN, MYEOV, MYH9, MYL12B, MYL2, MYLK, MYO16, MYO1E, MYO3A, MYOF, MYOM3, MYPN, MYRF, MYZAP, NAA20, NABP1, NAV3, NBN, NBPF10, NCAM1, NCOA3, NCOA7, NCOR2, NDFIP1, NDFIP2, NDST1, NDUFA11, NDUFA12, NDUFV2, NEDD1, NEDD4, NEDD4L, NEDD9, NEK6, NENF, NEURL1, NF1, NF2, NFATC2, NFIA, NFIB, NFIX, NFKB1, NGF, NIBAN2, NKIRAS1, NKX2-6, NKX6-2, NKX6-3, NMBR, NME7, NMNAT2, NMT2, NNMT, NOCT, NOG, NOTCH2, NPBWR2, NPC2, NPL, NR3C1, NRCAM, NRDC, NREP, NRG3, NRIP1, NRL, NRP1, NRP2, NRXN3, NSMAF, NT5C1B, NT5DC3, NT5E, NTM, NTN4, NTRK2, NUAK1, NUAK2, NUDT1, NXN, NYAP1, ODAD3, OR2S2, OR4A47, OR8D1, ORMDL3, OSBP2, OSBPL3, OSBPL9, OSMR, OSTF1, P2RX4, P2RX7, P2RY6, PADI1, PADI2, PANK1, PAPLN, PARD3, PARD3B, PARP2, PATJ, PAX8, PBRM1, PC, PCDH10, PCDH18, PCID2, PCLO, PCNX1, PCSK5, PCTP, PDCD1LG2, PDE1C, PDE3A, PDE4DIP, PDE6A, PDE7A, PDE7B, PDE8A, PDE9A, PDGFB, PDGFC, PDLIM1, PDLIM2, PDLIM4, PEAK1, PEPD, PEX14, PEX26, PFDN1, PFKP, PGCKA1, PGRMC2, PHACTR1, PHAF1, PHF10, PHF12, PHF20, PHLDA3, PHLDB2, PHYHD1, PICALM, PIK3CG, PIM1, PINK1, PIP4K2A, PITPNC1, PITPNM2, PITRM1, PLAC1, PLAU, PLAUR, PLCB4, PLD1, PLD5, PLEC, PLEKHA1, PLEKHA2, PLEKHA5, PLEKHA7, PLEKHG1, PLEKHG2, PLEKHG4B, PLEKHG5, PLEKHG6, PLEKHG7, PLK2, PLS1, PLXNA2, PLXNA4, PMAIP1, PMEPA1, PMFBP1, PNMA2, PNPLA3, PODXL, POMZP3, PON1, POPDC3, PORCN, POSTN, POU3F2, POU5F1B, PPARGC1A, PPFIA2, PPIAL4F, PPL, PPP1R12A, PPP1R13L, PPP2R2B, PPP4R1, PPP6R3, PRAG1, PRDM1, PRDM11, PRDX5, PRDX6, PREP, PREX1, PRF1, PRICKLE1, PRICKLE2, PRKAB2, PRKAG2, PRKCE, PRKCH, PRKRIP1, PRMT8, PRNP, PROP1, PROS1, PRR16, PRR5L, PRSS23, PRUNE2, PSAP, PSCA, PSD3, PSG11, PSG2, PSG5, PSG6, PSMB2, PSMG1, PTBP2, PTCD2, PTCH1, PTCHD4, PTDSS1, PTGES3, PTGR2, PTHLH, PTK2, PTPN1, PTPN11, PTPN14, PTPRC, PTPRG, PTPRR, PTPRS, PTTG1IP, PWWP2A, PXDC1, PXN, RAB10, RAB11FIP1, RAB30, RAB3IP, RAD18, RAD51B, RAI14, RALY, RANBP3L, RANBP9, RANGAP1, RAP1B, RAPGEF1, RAPGEF2, RAPGEF3, RAPGEF4, RARS1, RASA3, RASAL2, RASL12, RASSF10, RASSF6, RASSF8, RBFOX2, RBM19, RBMS3, RBPJ, RCN1, RERE, RFK, RFPL4B, RFT1, RFX8, RFXAP, RGMB, RGS12, RGS4, RHOBTB1, RHOBTB3, RHOJ, RIC1, RIMS2, RIN1, RIOK3, RIPOR3, RLN2, RMI2, RMND5A, RMP64, RNASEH1, RND3, RNF144A, RNF145, RNF181, RNF187, RNF19B, RNF24, RNF43, ROBO1, ROR1, RORA, RORB, ROS1, RPE65, RPEL1, RPL22L1, RPRD1B, RPS14, RPS29, RPS6KA3, RPTN, RPTOR, RRAD, RRAS, RRAS2, RRM2B, RTKN2, RTL6, RUBCN, RUMY1, RUMY4, RUNX1, RUNX2, RUSC2, RYBP, RYR2, RYR3, S100A10, S100A11, S100G, S100Z, SAMD4A, SAMD9, SATB2, SBF2, SBSPON, SCGB1A1, SCHIP1, SCIN, SCNN1B, SDC2, SDC4, SDK1, SEC14L1, SEC14L5, SEC22B, SEL1L3, SEMA3A, SEMA3C, SEMA3D, SEMA4F, SEMA5A, SEMA5B, SEMA7A, SERINC2, SERP2, SERPINE1, SERTAD4, SFRP1, SFXN5, SGK1, SGMS2, SGO1, SGSM2, SH3BP4, SH3BP5L, SH3GL1, SH3RF1, SH3RF2, SH3TC2, SHB, SHCBP1L, SHISA9, SHOC1, SHROOM3, SIAH3, SIM1, SIN3A, SIPA1L2, SIPA1L3, SKA2, SKAP1, SLA, SLC12A2, SLC16A12, SLC16A2, SLC16A7, SLC17A5, SLC1A3, SLC1A4, SLC1A7, SLC20A2, SLC24A2, SLC25A18, SLC25A25, SLC25A26, SLC25A45, SLC25A51, SLC28A1, SLC2A3, SLC2A8, SLC35D4, SLC35F1, SLC35F2, SLC35F6, SLC38A4, SLC44A3, SLC45A1, SLC6A20, SLC7A14, SLC7A5, SLC8A1, SLCO2A1, SLFN12, SLIT3, SLX4IP, SMAD2, SMAD3, SMAD6, SMAD7, SMKR1, SMNDC1, SMOC2, SMS, SMU1, SMURF2, SMYD3, SNAI1, SNAPC5, SNTB1, SNTN, SNU13, SNX18, SNX19, SNX25, SOCS3, SOCS6, SORBS2, SORBS3, SOST, SOWAHC, SOX2, SOX9, SPAAR, SPAG9, SPATA13, SPATA31D1, SPCS3, SPEN, SPG7, SPIDR, SPIN4, SPMIP2, SPNS2, SPP2, SPRY1, SPRY2, SPRY4, SPTAN1, SPTBN1, SPTBN5, SPTLC3, SRFBP1, SRGAP1, SRGAP2, SRP9, SSH1, SSPN, SSUH2, ST3GAL1, ST3GAL5, ST6GALNAC5, ST8SIA6, STAB2, STAMBP, STARD13, STAT5A, STC1, STK10, STK17A, STK17B, STK31, STK32A, STK32B, STK4, STK40, STMP1, STOML1, STPG4, STT3B, STXBP6, SUCLG2, SUGCT, SULT1C4, SUSD2, SVIL, SYN3, SYNC, SYNDIG1, SYNE1, SYNJ2, SYNM, SYNPO, SYNPO2, SYTL2, TAB3, TAF8, TAGLN2, TANC1, TAPT1, TBC1D10B, TBC1D14, TBC1D2, TBC1D23, TBC1D4, TBC1D8, TBCE, TBL1XR1, TBX18, TBX19, TBX3, TCEA1, TCF4, TCF7L2, TCIM, TEAD3, TENM2, TENM3, TENM4, TENT5A, TENT5B, TES, TEX48, TFAM, TFAP2C, TGFA, TGFBR2, TGM2, THAP2, THBS1, THRB, THSD4, TIAM1, TIAM2, TIMCC, TIMP2, TINAGL1, TJP1, TK2, TLE1, TLE4, TLR4, TM4SF1, TMC1, TMCC1, TMCC2, TMCO4, TMEFF2, TMEM131L, TMEM135, TMEM14B, TMEM158, TMEM167A, TMEM170B, TMEM174, TMEM212, TMEM217, TMEM259, TMEM270, TMEM45B, TMEM52, TMEM52B, TMOD3, TMPRSS5, TMTC3, TMX3, TNC, TNFAIP1, TNFAIP3, TNFRSF12A, TNFSF18, TNFSF4, TNFSF8, TNNI1, TNP1, TNR, TNRC6A, TNS3, TNS4, TOM1L2, TOMM40, TOR2A, TPCN2, TPM1, TPRG1, TPTE, TRAF4, TRAF6, TRAK1, TRAM1L1, TRAM2, TRIB2, TRIM2, TRIM25, TRIM33, TRIM37, TRIM42, TRIM43, TRIM45, TRIM48, TRIM49B, TRIM55, TRIM56, TRIM67, TRIM8, TRIO, TRNP1, TSC22D2, TSEN15, TSPAN2, TSPAN8, TSPAN9, TTC32, TTC7A, TUBB6, TXK, TXN2, TXNRD1, TXNRD2, UACA, UAP1, UBE2E1, UBE2J2, UBE2QL1, UBP1, UBR4, UMODL1, UNC45B, UNC5C, UNC5CL, UPK2, UPP1, UQCC1, UQCRHL, URB2, USP17L11, USP17L19, USP25, USP39, USP40, UTP15, UTRN, VAMP5, VANGL1, VAV2, VAV3, VCAM1, VCL, VGLL2, VGLL3, VGLL4, VIPR2, VIT, VMP1, VOPP1, VPS25, VPS28, VPS4B, VPS53, VSIR, VSTM2L, VWA2, VWCE, VWF, VXN, WASF2, WDR11, WEE1, WFDC3, WFS1, WNT3, WNT5A, WSB1, WWC1, WWC2, WWP2, WWTR1, XAF1, XIRP2, XPA, XRCC4, XXYLT1, YTHDF3, YWHAQ, ZBED11, ZBTB18, ZBTB20, ZBTB38, ZBTB5, ZBTB7C, ZCCHC14, ZCCHC2, ZFAND6, ZFP36L1, ZFP36L2, ZFP64, ZG16B, ZHX2, ZMIZ1, ZMIZ2, ZNF19, ZNF226, ZNF25, ZNF283, ZNF365, ZNF366, ZNF404, ZNF431, ZNF438, ZNF462, ZNF469, ZNF475, ZNF488, ZNF502, ZNF507, ZNF516, ZNF562, ZNF582, ZNF608, ZNF648, ZNF658, ZNF699, ZNF703, ZNF716, ZNF717, ZNF792, ZNF839, ZNF860, ZNF92, ZP3, ZSCAN5A, ZSWIM6, ZXDA, ZZZ3
Column: supp_gad.338681.120_Supplemental_Table_S3.xlsx-S3M_Peaks_YAP1MAMLD1_TEAD4-Unnamed_14
Caption: Supplemental Material

Genes (1191): ABCA4, ABCB11, ABCC12, ABCC3, ABCC4, ABHD12, ABHD2, ABHD4, ABHD5, ABI3BP, ABL2, ABLIM1, ABTB2, ACKR3, ACP7, ACSM6, ACTBL2, ACTN4, ACVR2A, ADAM10, ADAM12, ADAM9, ADAMTS14, ADAMTS15, ADAMTS18, ADAMTS6, ADAMTSL1, ADAMTSL3, ADAMTSL4, ADGRG6, ADORA2B, ADORA3, ADRB2, ADTRP, AFAP1, AFF3, AFG2A, AGAP1, AGK, AGPS, AHNAK, AHR, AKAP12, AKAP13, AKAP6, AKIP1, AKR1E2, AKT3, ALDH1A1, ALDH8A1, ALOX5AP, ALPK2, AMIGO2, AMOT, AMOTL2, ANGPT2, ANK1, ANK3, ANKRD1, ANKRD10, ANKRD13A, ANKRD28, ANKRD33B, ANKRD55, ANO4, ANXA2, ANXA3, ANXA5, AOPEP, APBB2, APH1B, ARB2A, AREG, ARHGAP17, ARHGAP29, ARHGAP31, ARHGEF26, ARHGEF28, ARID1A, ARID3B, ARID5B, ARK2C, ARK2N, ARL4C, ART4, ASAP1, ASAP2, ASB3, ASB5, ASPHD2, ATF1, ATF3, ATOX1, ATP10D, ATP23, ATP2B4, ATP6V0A1, ATP8B1, ATXN1, ATXN10, ATXN7L1, AVL9, AVPR1A, AZIN1, AZIN2, B3GLCT, B4GALT1, BABAM2, BACH1, BANP, BBS10, BBS12, BCAR3, BCAS1, BCKDHB, BCL10, BCL2L1, BDH1, BEAN1, BET1, BHLHE41, BIRC2, BIRC3, BLK, BMAL1, BMAL2, BMP4, BMP7, BMPR1B, BNIP3L, BST1, BTBD9, BTF3, C12orf75, C12orf76, C19orf33, C1D, C1QTNF7, C2CD3, C4orf51, C8orf58, CA10, CABCOCO1, CADM1, CALM2, CALML3, CAMK2D, CAMK2G, CAP2, CAPN13, CAPZA2, CASS4, CAV1, CAV2, CAVIN1, CAVIN2, CBLL2, CBR4, CBX7, CC2D2A, CCBE1, CCDC71L, CCDC80, CCDC81, CCDC85C, CCL11, CCL2, CCN1, CCN2, CCN5, CCN6, CCND1, CD28, CD34, CD36, CD44, CD9, CDA, CDC42EP3, CDCA7, CDCP1, CDH1, CDH13, CDH2, CDH4, CDH5, CDH7, CDHR3, CDIN1, CDK1, CDK15, CDK6, CDKN3, CDR2, CDV3, CEMIP2, CENPN, CEP112, CEP63, CFAP20DC, CFAP95, CGN, CHD6, CHN1, CHRNA1, CIMIP1, CITED2, CLASP1, CLDN1, CLDN16, CLDN23, CLEC3B, CLIP2, CLIP4, CLMN, CLPTM1L, CLSTN1, CMIP, CNTN1, COG7, COL27A1, COL4A1, COL4A2, COL6A3, COLGALT2, COPS8, CORO1C, CORO7-PAM16, COX7A1, CPA1, CPA4, CPA5, CPED1, CPM, CPO, CRADD, CREB1, CREBBP, CRH, CRHBP, CRIM1, CRISPLD2, CRPPA, CRYAA, CSNK1A1, CSNK1G3, CTAG1B, CTAGE1, CTIF, CTLA4, CTNNA3, CTNNAL1, CTNNBIP1, CTPS1, CTSL, CTTNBP2NL, CUBN, CUEDC1, CUL4B, CUX1, CXCL6, CXCL8, CYP24A1, CYTH3, DAAM1, DACH1, DACT1, DAGLB, DAP, DCAF5, DCBLD2, DCDC2, DCLK1, DCLK3, DCP2, DCTD, DDAH1, DDHD1, DDX47, DDX52, DEFB115, DENND2B, DENND3, DERA, DGKD, DIAPH3, DIO2, DIRAS3, DKK1, DKK3, DLG1, DLX2, DNAH5, DNAJB6, DNAJC1, DNAJC6, DNM3, DOCK10, DOCK2, DOCK5, DPF3, DPH6, DPYSL2, DRD2, DST, DTNA, DTWD1, DUSP1, DUSP14, DUSP5, DYNC1H1, EBNA1BP2, ECE1, EDN1, EDN2, EED, EFHC1, EFNA5, EGFR, EGLN3, EHD4, EIF2AK1, ELF3, ELFN2, EMP1, EN1, ENAH, ENTPD4, EPAS1, EPDR1, EPG5, EPHA2, EPHA3, EPN2, EPS15L1, ERBIN, ERGIC1, ERRFI1, ERVFRD-1, ESD, ETAA1, ETS1, EVA1A, EXT1, F2RL1, F3, FAHD2A, FAM110A, FAM114A2, FAM133B, FAM13C, FAM180A, FAM50B, FAM8A1, FANK1, FASLG, FAT1, FAT3, FAT4, FBLN1, FBXO28, FBXO32, FCHO2, FEM1C, FEZ2, FGF1, FGF13, FGF2, FGFR3, FGGY, FHAD1, FHIP2A, FHL2, FIGN, FILIP1L, FKBP1A, FLG, FLNB, FMN1, FOLR3, FOXC1, FOXE1, FOXI1, FOXL1, FOXN3, FOXO3, FRMD3, FRMD4A, FRMD5, FRMD6, FRMPD4, FRYL, FSCN1, FST, FSTL5, FTO, FTSJ1, FZD2, GAB2, GAD1, GADD45A, GADD45B, GADL1, GALNT15, GALNT17, GALNT2, GALNT5, GALNT7, GAP43, GARRE1, GASK1B, GATA3, GBA3, GDF6, GDNF, GGH, GIT2, GJA1, GLIPR2, GLIS3, GLS, GNA12, GNAL, GNG12, GOLGA4, GPD2, GPN1, GPR37L1, GPR87, GRAMD2B, GRB14, GREM1, GRIA1, GRIP2, GRK3, GSDMC, GSG1, GTF2IRD1, HAS2, HCN2, HDAC2, HDAC9, HDGFL1, HECTD1, HECW2, HEG1, HERC3, HEXB, HHAT, HIPK2, HIVEP2, HIVEP3, HLA-DRB5, HMCN1, HMGA2, HMHB1, HOXB1, HPS4, HS3ST3A1, HSF2BP, HSPG2, HTR1D, HTR2A, HYI, IFFO2, IFIT2, IFIT3, IGF2BP2, IGFBP1, IGFBP3, IGFL3, IGFL4, IGSF23, IKZF2, IL18, IL7R, INPP4B, INSIG2, INSYN2B, INTS14, IQCJ-SCHIP1, IQGAP1, IQGAP2, IRF1, IRF2BP2, IRS2, IRS4, IRX3, ITGAV, ITGB1, ITGB2, ITGB5, ITGB6, ITGB8, ITGBL1, ITPR2, ITSN1, JADE1, JAG1, JARID2, JCAD, JMJD4, JPH2, KANK1, KANK4, KCMF1, KCNA4, KCNE4, KCNH1, KCNH7, KCNIP1, KCNJ12, KCNJ16, KCNJ2, KCNJ6, KCNMA1, KCNQ5, KCNS1, KCNU1, KCTD4, KIAA1549L, KIAA1755, KIAA1958, KIF13A, KIF13B, KIF25, KIF6, KLF5, KLF6, KLF7, KLHL38, KLHL5, KRABD4, KRT18, KRT23, KRT7, KRT8, KRT80, KRT81, KRT86, KSR1, L3HYPDH, LACTB, LAMA4, LAMB1, LAPTM4A, LATS2, LAYN, LBH, LEPR, LEPROT, LETM2, LGALSL, LHCGR, LHFPL1, LHFPL6, LHX2, LIF, LIMA1, LIMD1, LIMS1, LIPA, LIPC, LIPH, LLPH, LMNTD1, LOC728392, LOX, LPCAT2, LPP, LRATD2, LRMDA, LRRC4C, LRRC69, LRRC75A, LRRC8D, LRRFIP2, LRSAM1, LRTM1, LSM6, LTBP2, LYPLAL1, LYRM1, LYST, LYZL1, MACC1, MACF1, MAEA, MAGEB17, MAGEB2, MALT1, MAMDC2, MAP2, MAP2K6, MAP3K14, MAP4K4, MAPK8, MAPRE2, MARCKS, MAST2, MB, MB21D2, MBL2, MBNL2, MCC, MCFD2, MCTS2, ME3, MEAK7, MED15, MED30, MEF2C, METTL15, MICAL2, MICAL3, MICALL1, MID1, MIMS1, MKKS, MKLN1, MLLT3, MMADHC, MMP10, MMP20, MMP7, MN1, MOCS3, MOGAT1, MOK, MPRIP, MRPL33, MRPS23, MRPS25, MRTFA, MSRB3, MTCL1, MTHFD1L, MTHFD2L, MTMR3, MTX3, MYEOV, MYF6, MYH9, MYL12A, MYL2, MYO16, MYO1E, MYOF, MYOM3, MYPN, NAA20, NABP1, NAV2, NAV3, NCAM1, NDFIP1, NDST1, NDUFA12, NDUFV2, NEDD4L, NEDD9, NENF, NEURL1, NF1, NF2, NFATC2, NFIB, NGF, NIBAN2, NKIRAS1, NKX2-6, NKX6-3, NMBR, NMNAT2, NMRAL1, NNMT, NOG, NOL10, NOTCH2, NOTCH2NLA, NPAS3, NR3C1, NR3C2, NRDC, NRG3, NRIP1, NRP1, NRXN3, NSFL1C, NSMAF, NT5E, NTM, NTN4, NTRK2, NUAK1, NUBPL, NUDT12, NXN, NXNL2, OR2S2, ORMDL3, OSBP2, OSBPL9, OSER1, OSTF1, OTUD3, P2RX7, P3H2, PADI1, PADI2, PAG1, PALLD, PALM2AKAP2, PALMD, PAPPA, PARD3, PARD3B, PARD6B, PAX8, PBRM1, PCBP3, PCDH18, PCSK5, PDCD1LG2, PDE4DIP, PDE9A, PDGFB, PDGFC, PDGFRB, PDLIM1, PDLIM2, PDP1, PDZK1, PEX14, PFDN1, PFKP, PGRMC2, PHACTR1, PHF20, PHLDB2, PHLPP1, PICALM, PIEZO2, PIGC, PIK3CG, PIM1, PINK1, PIP4K2A, PITRM1, PLAU, PLD5, PLEKHA2, PLEKHG1, PLEKHG5, PLEKHG6, PLEKHG7, PLET1, PLK2, PLOD2, PLXNA2, PLXNC1, PMAIP1, PMFBP1, PML, PMS1, PNMA2, PON1, POSTN, POU3F2, POU4F3, POU5F1B, PPARGC1A, PPFIBP1, PPL, PPP1R12A, PPP1R3B, PPP1R3C, PPP4R1, PRAG1, PRDM1, PREP, PREX1, PRICKLE1, PRICKLE2, PRIM2, PRKAG2, PRKCE, PRKCH, PRMT8, PRR16, PRR5L, PRSS23, PRSS38, PRUNE2, PSAP, PSAT1, PSD3, PSG2, PSG3, PSG5, PSG9, PSMB2, PTBP2, PTCD2, PTDSS1, PTHLH, PTK2, PTPN1, PTPN14, PTPRC, PTRH2, PTTG1IP, PTX3, PXDC1, QPCT, QTMAN, RAB11FIP1, RAB30, RAD18, RAD23B, RAD51B, RANBP3L, RANGAP1, RAP1A, RAPGEF1, RAPGEF4, RARA, RARB, RASAL2, RASSF10, RASSF6, RBBP8, RBFOX2, RBMS3, RERE, RFK, RFPL4B, RGMB, RGS12, RGS4, RHOBTB1, RHOBTB3, RHOJ, RIC1, RIMKLB, RIMS1, RIN2, RIPOR2, RIPOR3, RMDN2, RND3, RNF11, RNF145, RNF181, RNF185, RNF216, ROPN1L, RP9, RPEL1, RPL22L1, RPL26, RPRD1B, RPS14, RPS6KA3, RRAS, RRAS2, RTKN2, RUNX1, RUNX1T1, RUNX2, RUSC2, RYBP, RYR3, S100A10, S100G, SAE1, SAMD4A, SAMD9, SATB2, SBF2, SCAF11, SCD5, SCGB1A1, SCHIP1, SCIN, SCNN1B, SDC2, SDC4, SEC14L1, SEC22B, SEMA3A, SEMA3B, SEMA3C, SEMA3D, SEMA7A, SEPTIN11, SERP2, SERPINE1, SERTAD2, SERTAD4, SFRP1, SFRP4, SGK1, SGMS2, SGO1, SH2D4A, SH3BP4, SH3BP5L, SH3RF1, SH3RF2, SH3TC2, SHB, SHISA9, SHISAL1, SHROOM3, SIAH3, SIPA1L2, SKAP1, SKP2, SLAIN2, SLC16A12, SLC1A3, SLC1A4, SLC20A2, SLC22A23, SLC25A18, SLC25A37, SLC25A51, SLC26A7, SLC2A12, SLC2A14, SLC35F6, SLC38A2, SLC38A4, SLC44A1, SLC44A3, SLC45A1, SLC6A20, SLC7A14, SLC7A5, SLC8A1, SLFN12, SLIT3, SLITRK6, SLX9, SMAD3, SMAD6, SMAD7, SMNDC1, SMOC2, SMS, SMURF2, SMYD2, SNTB1, SNTG1, SNTN, SNU13, SNX18, SNX19, SOCS3, SORBS2, SORBS3, SOX9, SP3, SPAAR, SPATA31D1, SPATA46, SPATA9, SPDL1, SPEN, SPINT2, SPMIP2, SPMIP3, SPP2, SPRY2, SPRY3, SPRY4, SPTAN1, SPTBN5, SRBD1, SRFBP1, SRGAP2, SRGAP2C, SSH1, SSR3, SSUH2, ST3GAL1, ST3GAL4, ST3GAL5, ST8SIA6, STAB2, STAC, STARD13, STAT4, STAT5A, STC1, STK10, STK17A, STK31, STK32A, STK32B, STK4, STMP1, STOML1, STON2, STPG4, STS, STXBP6, SUCLG2, SUGCT, SULF1, SULF2, SULT1C4, SUPT7L, SUSD2, SVIL, SYNC, SYNDIG1, SYNPO, SYNPO2, SYT1, TANC1, TANGO6, TARBP1, TBC1D14, TBC1D22A, TBC1D23, TBX18, TCEA1, TCF4, TCF7L2, TCIM, TECPR1, TENM2, TENM3, TENM4, TENT5A, TES, TEX2, TFAP2C, TGFBR2, TGM2, TGM5, THADA, THAP2, THBS1, THRB, THSD4, TIAM2, TIGD6, TIMCC, TK2, TLE1, TLE4, TLN2, TLR4, TM4SF1, TM4SF4, TMC1, TMCC1, TMCO4, TMEFF2, TMEM158, TMEM170B, TMEM174, TMEM178A, TMEM212, TMEM217, TMEM270, TMEM45B, TMEM52B, TMEM87B, TMOD3, TMPRSS5, TMTC3, TMX3, TNC, TNFAIP3, TNFSF18, TNFSF4, TNFSF8, TNP1, TNRC6A, TNS3, TNS4, TOM1L2, TP63, TPCN2, TPM1, TPTE, TRAK1, TRAM2, TRDMT1, TRIB2, TRIM25, TRIM33, TRIM37, TRIM43, TRIM45, TRIM55, TRIM56, TRIO, TRNP1, TSC22D2, TSEN15, TSPAN2, TSPAN8, TSPAN9, TTC32, TTC7A, TUFT1, TXK, TXN2, TXNRD1, TXNRD2, UACA, UAP1, UBAP2, UBASH3B, UBE2E1, UBE3D, UBL3, UBR4, UMODL1, UNC5CL, UPP1, UQCC1, UQCRHL, USP10, USP12, USP25, USP39, USP40, USP48, UTRN, VANGL1, VAV3, VCL, VGLL3, VGLL4, VIM, VIT, VMP1, VOPP1, VPS28, VPS53, VSTM2L, VWF, VXN, WDFY2, WDR75, WFDC3, WFS1, WIPF2, WNT2B, WWC1, WWC2, WWTR1, XIRP2, XPA, XPO6, ZBED11, ZBED2, ZBTB18, ZBTB20, ZBTB38, ZBTB5, ZFAND5, ZFP36L1, ZFP36L2, ZFP64, ZG16B, ZNF365, ZNF366, ZNF431, ZNF438, ZNF462, ZNF469, ZNF474, ZNF488, ZNF507, ZNF516, ZNF582, ZNF608, ZNF658, ZNF703, ZNF716, ZNF717, ZNF92, ZP3, ZSWIM6
Column: supp_gad.338681.120_Supplemental_Table_S3.xlsx-S3N_Peaks_YAP1FAM118B_TEAD4-Unnamed_11
Caption: Supplemental Material

Paper: PMC7397849 (part 9 of 10)
